Paper: PMC11458155
Gene lists read by software from the paper's tables and supplementary files (Rummagene). Names were converted to human gene symbols, whatever the organism studied; row order is not kept.

Column: v1.xml-Table_1-Primer
Genes (8): VWF, GAPDH, ANGPT2, PLVAP, VCAM1, DLL4, CD34, JAM2
